Paper: PMC10253023
Source: Rummagene, which extracts columns of genes from supplementary tables. Genes are given as human symbols even where the study used another organism, and not in the table's order.

Column: diagnostics-13-01916.nxml--Symbols; diagnostics-13-01916.pdf-3-Unnamed_1
Caption: initially combined into defuzzified values. Defuzzified values were examined and transformed into group weights. **Table 6**  Weights of Trustworthy VisualizationC1C2C3C11C12C13C14C21C22C23C24C31C32C33C34
Genes (9): C2 C3 CD82 CKLF NUCLEOLIN POLR3F POLR3G SUPT20H TBL1XR1
